Source: Rummagene, which extracts columns of genes from supplementary tables. Genes are given as human symbols even where the study used another organism, and not in the table's order.

Genes (24): BLCAP, CDK13, CEP41, CNN3, CSNK1G3, CTC1, DDX6, DGKA, EDC4, GPC6, HYCC2, LRPAP1, MAPK1, NACA, NLK, PEX3, POU2F1, PUM2, RLIM, SLITRK4, SOCS4, VPS54, WTAP, ZYG11B
Column: gb-2014-15-2-r28-S4.xlsx-Sheet1-Gene
Caption: nucleotides, 15 from each side, using both PhyloP [25] and PhastCons [26] scores for **4**  Additional file 4: Table S3Ultra-conserved sequences flanking Alu-independent editing sites  Click here for file

Paper: PMC4053975
